Gene lists read by software from the paper's tables and supplementary files (Rummagene). Names were converted to human gene symbols, whatever the organism studied; row order is not kept.

Genes (14): MYO15A ESPN ESRRB CIB2 GIPC3 LRTOMT MYO7A EPS8 OTOA COL11A2 CDH23 DCDC2 EPS8L2 LHFPL5
Column: main.nxml--Target_ID
Caption: exons and additional 10 bp flanking the intronic sequence using Agilent’s SureDesign software (www.agilent.com/genomics/suredesign). **Table 1**  The coverage of target HI genes included in custom HaloPlex-HS panelOTOFPCDH15PJVK (DFNB59)PNPT1PTPRQSLC22A4TBC1D24TECTATMC1TMPRSS3TPRNUSH1CUSH1GUSH2AWHRN (DFNB31)

Genes (13): TMC1 PNPT1 USH2A TBC1D24 SLC22A4 USH1G OTOF USH1C TECTA TPRN PTPRQ TMPRSS3 PCDH15
Column: main.nxml--Target_ID_1

Paper: PMC8240103
